Paper: PMC12475257
Gene lists read by software from the paper's tables and supplementary files (Rummagene). Names were converted to human gene symbols, whatever the organism studied; row order is not kept.

Column: 41540_2025_569_MOESM2_ESM.xlsx-RE1-Unnamed_1
Genes (70): RPS27 UBA52 MIF CDC42EP3 MYL6 AEBP1 EIF2S2 EMP2 TNC VIM MEMO1 ISG15 PLCE1 RPS29 TSPAN4 RPS28 RPL35 BST2 MARCKS DDX21 LOX SP4 ASPN CSRP1 EPS8 PDAP1 ATP5ME PPIC FILIP1L OAZ1 CSRP2 GRINA PRELP CDKN1A HMGA2 TMCO1 FES GSTM5 FERMT2 METTL1 PPP1R14B RPL15 DPYSL3 RPL24 MT-CO2 GRB14 IBSP POSTN CST3 MT-ATP6 EXOC4 TMEM59 RPL6 LMOD1 SERPINE1 SCD5 RPL38 SAMD9L NID2 RTP4 RPL18 STMN2 RPL36AL WDR70 SDC3 IFIT1 NUFIP2 MYLK IRF2BPL RPL10

Column: 41540_2025_569_MOESM2_ESM.xlsx-RE2-Unnamed_1
Genes (104): ITM2B ADAM23 RPL37 SPARCL1 BDNF HP COL6A1 ENO1 RPS21 MARCKS RPS9 SNED1 BASP1 RPL34 S100A4 DUSP1 RPS28 RPL23A CAPG LSM3 BTG2 RPS4X CTSD GRINA TUBA1A VAT1 CALML4 CCND2 PRC1 LOX CCNG1 TUBA1C AVEN RPL39 CTSL RPS29 RPL29 RPL36AL RPS2 SYF2 RPL37A IFIT1 ADAMTSL5 RPL10 GSTM2 RPL21 USP18 MT-ND3 S100A13 HES1 RPL35A RPL6 CHCHD2 UBA52 ANGPT1 RPL39L ATP6V0C RPL22L1 MT-ND6 PHLDA3 JUND MT-ND4L MT-ND2 UAP1L1 HMGA2 BLOC1S1 RPS15A RPL36A TMEM45A HMGB1 KIF1C RPS27 RPL35 IRGM CCL2 RPL38 SFT2D1 YIPF1 PHLDA1 AHNAK2 GSTP1 RPL22 PLP2 NFE2L1 COX7C MGP ID3 PMEPA1 PCBP2 PSMB5 RPL12 RPL5 HEXA RPL36 ERH COL6A2 EGR2 OTOR SP4 RPL9 TMEM59 SAMD9L CDKN1A ISG15

Column: 41540_2025_569_MOESM2_ESM.xlsx-RE3-Unnamed_1
Genes (14): GALNT18 OTOR CST3 VIM TCF7L2 ATXN7L3B WIF1 S100A4 RSPO3 PEX11A DUT TSPAN4 ATP5MC2 STAT5B
